Source: Rummagene, which extracts columns of genes from supplementary tables. Genes are given as human symbols even where the study used another organism, and not in the table's order.

Genes (9): F11, F7, F2, F8, F5, ATP5PF, F9, F3, F10
Column: fcimb-13-1328519.nxml-Table_1-NLC

Paper: PMC10803469
